Paper: PMC11853032
Gene lists read by software from the paper's tables and supplementary files (Rummagene). Names were converted to human gene symbols, whatever the organism studied; row order is not kept.

Column: biomedicines-13-00281.nxml-Table_2-Unnamed_0
Genes (19): ASPM KCNE3 SOX11 FOXM1 NELL2 SLITRK2 LPCAT2 DLGAP5 GRIK3 SORBS1 DMD BUB1 CHL1 CDH19 ADGRB3 PRIMA1 CLDN1 FOXG1 ARHGAP20
